Paper: PMC7171431
Source: Rummagene, which extracts columns of genes from supplementary tables. Genes are given as human symbols even where the study used another organism, and not in the table's order.

Column: medscimonit-26-e920818.nxml--Group_1
Caption: The hub genes in the PPI networkGeneRNF4UBCRNF2SUZ12CYLD
Genes (5): APP, MYC, RNF4, TRIM25, XPO1

Column: medscimonit-26-e920818.nxml--Group_4
Caption: The hub genes in the PPI networkGeneRNF4UBCRNF2SUZ12CYLD
Genes (5): ELAVL1, MYC, RECQL4, TRIM25, VIRMA

Column: medscimonit-26-e920818.nxml--Unnamed_6
Caption: The hub genes in the PPI networkGeneRNF4UBCRNF2SUZ12CYLD
Genes (5): COPS5, HDAC1, MEPCE, RNF4, TRIM25

Column: medscimonit-26-e920818.nxml--Unnamed_9
Caption: The hub genes in the PPI networkGeneRNF4UBCRNF2SUZ12CYLD
Genes (5): CYLD, RNF2, RNF4, SUZ12, UBC
